Gene lists read by software from the paper's tables and supplementary files (Rummagene). Names were converted to human gene symbols, whatever the organism studied; row order is not kept.

Genes (65): ADA, AXIN1, CCL11, CCL13, CCL19, CCL2, CCL20, CCL23, CCL25, CCL28, CCL3, CCL4, CCL7, CCL8, CD244, CD274, CD40, CD5, CDCP1, CSF1, CST5, CX3CL1, CXCL1, CXCL10, CXCL11, CXCL5, CXCL6, CXCL9, DNER, FGF19, GDNF, HGF, IL10, IL10RB, IL12B, IL13, IL17A, IL17C, IL18, IL2, IL20RA, IL2RB, IL4, IL5, IL6, IL7, KITLG, LIF, LIFR, LTA, MMP10, NTF3, OSM, S100A12, SIRT2, SLAMF1, SULT1A1, TGFA, TNFRSF11B, TNFRSF9, TNFSF10, TNFSF11, TNFSF12, TNFSF14, TSLP
Column: jjae169_suppl_supplementary_table_s7.xlsx-IBD_subtypes_vs_healthy_control-protein_name; jjae169_suppl_supplementary_table_s7.xlsx-Differences_between_IBD_subtype-protein_name; jjae169_suppl_supplementary_table_s7.xlsx-IBDvsHC_sex_age_duration_adjust-protein_name; jjae169_suppl_supplementary_table_s7.xlsx-IBDsub_sex_age_duration_adjus-protein_name

Paper: PMC12063088
